Source: Rummagene, which extracts columns of genes from supplementary tables. Genes are given as human symbols even where the study used another organism, and not in the table's order.

Genes (17): PACC1 CCNA2 TPX2 CSRP1 NCAPG CCNB1 CDK1 PGM5 SRD5A2 NFIB E2F2 BUB1 CDKN3 SHMT2 UBE2C DLGAP5 MELK
Column: 12894_2018_433_MOESM1_ESM.xlsx-Table_S5-Supplemental_Table_S5_Univariate_logistic_regression_and_ROC-AUC_analyses_for_predicting_BCR_in_patients_with_Gleason_score_6_tumours; 12894_2018_433_MOESM1_ESM.xlsx-Table_S6-Supplemental_Table_S6_Univariate_logistic_regression_and_ROC-AUC_analyses_for_predicting_BCR_in_patients_with_Gleason_score_4_3_7_tumours; 12894_2018_433_MOESM1_ESM.xlsx-Table_S7-Supplemental_Table_S7_Mean_transcript_abundance_in_patients_with_BCR_and_without_BCR_broken_down_by_Gleason_score; 12894_2018_Article_433.nxml--Variable
Caption: samples (n = 52) revealed altered transcript abundance of at least one isoform of 8**1**  An excel file containing 8 spreadsheets: Table S1. (transcripts identified in Step 1 using CRN), Table S2. (transcripts identified in Step 2 using cBioPortal), Table S3. (univariate logistic regression and ROC-AUC analyses in patients with Gleason score 6–10 tumours), Table S4. (multivariable logistic regression analysis for predicting BCR in patients with Gleason score 3 + 4 = 7 using pairs of one upregulated and one downregulated transcript), Table S5. (univariate logistic regression and ROC-AUC analyses in patients with Gleason score 6 tumours), Table S6. (univariate logistic regression and ROC-AUC analyses in patients with Gleason score 4 + 3 = 7 tumours), Table S7. (mean transcript abundance in patients with BCR and without BCR, broken down by Gleason score), and Table S8. (description of the 12 transcripts that predicted BCR in the validation dataset. Includes citations for other studies that found these transcripts to be prognostic for PCa outcome). (XLSX 189 kb)

Genes (12): SRD5A2 CCNA2 UBE2C BUB1 TPX2 DLGAP5 MELK PACC1 NCAPG CDK1 E2F2 CCNB1
Column: 12894_2018_433_MOESM1_ESM.xlsx-Table_S8-Supplemental_Table_S8_Characteristics_of_the_twelve_transcripts_that_predicted_BCR_in_the_validation_dataset

Genes (20): CCNA2 BUB1 CCNB1 MPDZ CNN1 E2F2 NFIB PACC1 SRD5A2 UBE2C SHMT2 NCAPG PGM5 CSRP1 CDK1 DES CDKN3 TPX2 DLGAP5 MELK
Column: 12894_2018_Article_433.nxml--Unnamed_0
Caption: that were prognostic in Gleason score 7 tumours remained prognostic in patients with Gleason **3**  Univariate logistic regression and ROC-AUC analyses for predicting BCR in patients with Gleason score 3 + 4 = 7 tumours(up in tumour)BUB1TPX2NCAPGUBE2CMELKCCNA2CCNB1CDK1E2F2DLGAP5TMEM206CDKN3SHMT2(down in tumour)SRD5A2CSRP1PGM5NFIB

Paper: PMC6322345
